Paper: PMC9146371
Source: Rummagene, which extracts columns of genes from supplementary tables. Genes are given as human symbols even where the study used another organism, and not in the table's order.

Column: molecules-27-03108.nxml--Prey
Genes (11): ABCC1, ADAM10, ADAM17, ARL6IP5, ATP6AP1, ATP6AP2, CPT1A, CUL2, EIF4E, FOXG1, GDF15

Column: molecules-27-03108.nxml--Prey_1
Genes (10): IGF1R, ITGA5, LAMTOR3, LEMD2, NCEH1, NCSTN, PCK2, PIK3R2, PLCB4, PSEN1
